Paper: PMC7111944
Source: Rummagene, which extracts columns of genes from supplementary tables. Genes are given as human symbols even where the study used another organism, and not in the table's order.

Column: main.nxml--Gene_name
Caption: LA-N-5 neuronal models in the modulation of expression of UPR-related genes following HCoV-OC43 infection (**Table 1**)  Time-course of gene expression related to the unfolded protein response within human neurons infected by HCoV-OC43.aMicroarray NT2-NATF4DDIT3EDEM1DNAJB11DNAJB9PPP1R15AHSPA5HSP90B1HERPDU1DNAJC3XBP1
Genes (10): ATF4, DDIT3, DNAJB11, DNAJB9, DNAJC3, EDEM1, HSP90B1, HSPA5, PPP1R15A, XBP1
